Source: Rummagene, which extracts columns of genes from supplementary tables. Genes are given as human symbols even where the study used another organism, and not in the table's order.

Genes (7): GP5, GP2, S100A10, GP9, CD36, GTPBP1, GP6
Column: media-1.pdf-1-Glycopeptides; media-1.pdf-2-Glycopeptides; media-1.pdf-3-Glycopeptides
Caption: one another as a form of permutation test. The overall algorithm is illustrated in **Supplemental Figure 1**

Paper: PMC10312533
